Paper: PMC2694804
Gene lists read by software from the paper's tables and supplementary files (Rummagene). Names were converted to human gene symbols, whatever the organism studied; row order is not kept.

Column: 1755-8417-2-3.nxml--Gene_symbol
Caption: ciliary genes whose mutations are responsible for human genetic disorders is reported in Table **1**  Ciliary proteins associated with human genetic diseaseDNAI1DNAH5DNAH11DNAI2TXNDC3RSPH9RSPH4AMKS1, BBS13MKS3, TMEM, JBTS6MKS4, CEP290, JBTS5MKS5, RPGRIP1L, JBTS7MKS6, CC2D2APKD1PKD2PKHD1NPHP1[96][95]NPHP4NPHP5/IQCB1INPHP6/CEP290NPHP7, GLIS2NPHP8, RPGRIP1LNPHP9, NEK8AHI1MSK5, RPGRIP1L, JBTS7RP1RPGR*NPHP5/IQCB1OFD1BBS1BBS2BBS3, ARL6BBS4BBS5BBS6, MKKSBBS7BBS8, TTC8BBS9, PTHB1BBS10BBS11, TRIM32BBS12BBS13, MKS1BBS14, CEP290ALMS1
Genes (24): BBS2, RP1, PKD2, BBS4, BBS12, NME8, PKD1, BBS7, BBS5, BBS1, NPHP1, DNAH5, RSPH9, NPHP4, DNAH11, RSPH4A, PKHD1, DNAI1, AHI1, OFD1, BBS10, RPGR, DNAI2, ALMS1
